Paper: PMC8914956
Source: Rummagene, which extracts columns of genes from supplementary tables. Genes are given as human symbols even where the study used another organism, and not in the table's order.

Column: sensors-22-01999.nxml--Unnamed_0
Caption: be set. The thirteen test functions’ main characteristics are shown in Table 1 and **Table 2**  High-dimensional unimodal benchmark test functionsF7F8F9F10F11F12F13
Genes (6): F10, F11, F12, F7, F8, F9
